Paper: PMC13768191
Source: Rummagene, which extracts columns of genes from supplementary tables. Genes are given as human symbols even where the study used another organism, and not in the table's order.

Column: 41591_2026_4689_MOESM4_ESM.xlsx-Supplementary_Table_12-Gene
Genes (13): BRCA2, CDKN2A, EGFR, FGFR3, IDH1, KDM6A, KRAS, MEN1, PIK3CA, PTEN, RB1, TERT, TP53

Column: 41591_2026_4689_MOESM4_ESM.xlsx-Supplementary_Table_13-Gene
Genes (17): AMER1, APC, ARID1A, FBXW7, FGFR2, FGFR3, KMT2B, KRAS, PIK3CA, RB1, RBM10, SMAD4, SOX9, SPOP, STK11, TCF7L2, TP53

Column: 41591_2026_4689_MOESM4_ESM.xlsx-Supplementary_Table_14-Gene
Genes (8): ARID1A, FBXW7, KMT2B, KRAS, SMAD4, SPOP, TCF7L2, TP53

Column: 41591_2026_4689_MOESM4_ESM.xlsx-Supplementary_Table_15-Gene; 41591_2026_4689_MOESM14_ESM.xlsx-ExtFig6a_WL10_volcano-mutation; 41591_2026_4689_MOESM14_ESM.xlsx-ExtFig6b_WL15_volcano-mutation
Genes (23): AMER1, APC, ARID1A, BRAF, FBXW7, FGFR2, FGFR3, KMT2B, KRAS, MTOR, PIK3CA, POLE, PPP2R1A, PTEN, RB1, RBM10, SMAD4, SOX9, SPOP, STK11, TCF7L2, TERT, TP53

Column: 41591_2026_4689_MOESM8_ESM.xlsx-Fig5b-mutation
Genes (100): AKT1, AMER1, ANKRD11, APC, ARHGAP35, ARID1A, ARID1B, ARID2, ARID5B, ATM, ATRX, AXIN1, BAP1, BCOR, BRAF, BRCA2, CASP8, CBFB, CCND1, CDH1, CDKN1A, CDKN2A, CREBBP, CTCF, CTNNB1, DAXX, EGFR, ELF3, EP300, ERBB2, ERBB3, ERCC2, ESR1, FAT1, FBXW7, FGFR2, FGFR3, FOXA1, FOXP1, GATA3, GNAS, HRAS, IDH1, IDH2, INPPL1, JAK1, KDM5C, KDM6A, KEAP1, KIT, KMT2A, KMT2B, KMT2C, KMT2D, KRAS, MAP2K1, MAP3K1, MED12, MEN1, MGA, MSH2, MSH3, MSH6, MTOR, NF1, NFE2L2, NOTCH1, NRAS, NSD1, PBRM1, PDGFRA, PIK3CA, PIK3R1, POLE, PPP2R1A, PTEN, PTPRT, RAC1, RASA1, RB1, RBM10, RHOA, SETD2, SMAD4, SMARCA4, SOX17, SOX9, SPEN, SPOP, STAG2, STK11, TBX3, TCF7L2, TERT, TP53, TP63, TSC1, TSC2, VHL, ZFHX3

Column: 41591_2026_4689_MOESM8_ESM.xlsx-Fig5c-mutation
Genes (44): APC, ARID1A, ARID2, ATM, ATRX, BRAF, BRCA2, CDH1, CDKN1A, CDKN2A, CREBBP, CTNNB1, EGFR, EP300, ERBB2, ESR1, FBXW7, FGFR2, FGFR3, GATA3, IDH1, KDM6A, KEAP1, KIT, KMT2D, KRAS, MEN1, MSH6, NF1, NRAS, PBRM1, PIK3CA, PIK3R1, PTEN, RB1, SETD2, SMAD4, SOX9, STAG2, STK11, TCF7L2, TERT, TP53, VHL

Column: 41591_2026_4689_MOESM14_ESM.xlsx-ExtFig6c_MSK_DFCI_replication-mutation
Genes (39): APC, ARID1A, ARID2, ATRX, BRAF, CDH1, CDKN1A, CDKN2A, CREBBP, CTNNB1, EGFR, EP300, ERBB2, ESR1, FBXW7, FGFR2, FGFR3, GATA3, KDM6A, KEAP1, KMT2D, KRAS, MSH6, NF1, NRAS, PBRM1, PIK3CA, PIK3R1, PTEN, RB1, SETD2, SMAD4, SOX9, STAG2, STK11, TCF7L2, TERT, TP53, VHL
